Gene lists read by software from the paper's tables and supplementary files (Rummagene). Names were converted to human gene symbols, whatever the organism studied; row order is not kept.

Genes (606): A1BG, A2M, ABCC1, ABCC3, ABCC5, ACO2, ACP5, ACTB, ACTN1, ADAM17, ADAM8, ADAM9, ADAMDEC1, ADH5, AGRN, AGT, AHNAK, AHSG, AIMP2, AKAP9, ALAD, ALB, ALDOA, ALG13, ALOX15, ALYREF, ANKAR, ANO1, ANPEP, ANTXR2, ANXA1, ANXA2, ANXA4, ANXA6, APCS, APEH, APEX1, APLP2, APOA1, APOA2, APOA4, APOB, APOBR, APOC2, APOD, APOE, APOF, APOH, APOL1, APOM, APP, AREG, ARF5, ARG1, ARHGAP17, ARHGDIA, ARHGDIB, ARRDC1, ASPRV1, ATOX1, ATP13A3, ATP1B3, ATP5F1C, ATP5MC1, ATP6AP1, ATP6AP2, ATP6V0C, ATP6V0D1, B2M, B4GALT1, B4GALT5, BASP1, BIRC6, BLMH, BLVRB, BPNT1, C1QB, C1R, C1S, C2, C3, C4A, C5, C6, C7, CA2, CALR, CANX, CAPG, CAPN1, CAPZB, CASP14, CAT, CBY3, CCDC192, CCT3, CCT4, CD14, CD22, CD274, CD300LF, CD4, CD44, CD74, CD79A, CD84, CDH23, CDK9, CDSN, CEACAM21, CES1, CFAP45, CFL1, CHST11, CLIC1, CLSTN1, CLTC, CLU, CNDP2, COG1, COMMD5, COPA, CP, CPB2, CPD, CPM, CPNE1, CPNE2, CREG1, CRTAC1, CSF1, CSF1R, CST6, CSTA, CTDSP1, CTPS1, CTPS2, CTSA, CTSB, CTSC, CTSD, CTSL, CTSS, CTSZ, CYFIP1, DAB2, DCD, DDB1, DECR1, DERL1, DHCR24, DHX9, DNAJC5, DPP3, DPP7, DPYSL2, DPYSL3, DSC1, DSG1, DSP, ECM1, ECT2, EEF1A1, EEF1A2, EEF2, EIF3B, EIF3J, EIF4A3, ELOVL1, EMILIN1, EMILIN2, ENDOD1, ENG, ENO1, ENPP4, EPRS1, ERAP1, ERGIC1, ERP44, EXOC1, F13A1, F2, FASN, FBP1, FCGR2A, FCGRT, FERMT3, FETUB, FGA, FGL2, FKBP15, FLG, FLG2, FLNA, FLNC, FLOT1, FN1, FOXR1, FUCA2, FURIN, GAA, GABARAPL2, GALNT11, GALNT7, GANAB, GAPDH, GBA1, GBP1, GCC1, GDF15, GDPD5, GINM1, GLA, GNAI2, GNS, GOLIM4, GP5, GPC4, GPI, GPNMB, GPR152, GSN, GSTP1, H1-2, H1-4, H1-5, H2AC12, H2AC14, H2AX, H2BC12, H2BC4, H4C1, HACL2, HCLS1, HDAC3, HDLBP, HEXA, HIVEP1, HLA-B, HLA-DMB, HLA-DPA1, HLA-DQA1, HLA-DRA, HLA-DRB1, HLA-E, HLA-G, HLX, HMGA1, HMGN4, HNRNPA0, HNRNPA2B1, HNRNPK, HNRNPM, HOXD9, HPR, HPX, HRG, HRNR, HSD17B10, HSD17B3, HSP90AB1, HSPA13, HSPA1B, HSPA1L, HSPA2, HSPA5, HSPA8, HSPB1, HSPD1, HSPE1, HYOU1, IFI30, IFNGR1, IFNGR2, IGF2R, IGFALS, IL10RA, IL1RAP, ILK, IPO5, IQGAP1, ITGA4, ITGAD, ITGAM, ITGAX, ITGB1, ITGB2, ITGB5, ITIH1, ITIH2, ITIH3, ITIH4, ITM2B, KARS1, KCNAB2, KDELR1, KDELR2, KIAA0586, KIF5B, KLKB1, KNG1, KPNA4, KPNB1, KRT1, KRT10, KRT2, KRT9, KYNU, LAMP1, LAPTM4A, LAPTM5, LASP1, LBP, LDHA, LDLR, LEPROT, LEPROTL1, LGALS1, LGALS3, LGALS9, LGMN, LILRA6, LILRB1, LILRB2, LILRB3, LILRB4, LIPA, LMAN1, LPL, LRP1, LRP10, LRRC25, LRRK1, LSP1, LSR, LTBP1, LUM, LY75, LY9, LYL1, MAGEB3, MAN1A1, MAN2B1, MANBA, MAP1LC3B2, MAP2K1, MAP4, MBL2, MBNL1, MBTPS2, MCOLN1, MGAT1, MIDEAS, MIF, MMP12, MMP14, MMP15, MMP19, MMP7, MMP9, MMRN1, MNDA, MPO, MPZL1, MRC1, MSN, MTHFD1, MTPN, MVP, MX1, MYADM, MYDGF, MYH9, MYL6, MYOF, NAPA, NCF4, NCSTN, NDUFS7, NECTIN2, NFASC, NOMO3, NOTCH2, NPC1, NPLOC4, NPM1, NRP1, NRP2, NUP188, NUTF2, ORM2, P4HB, PABPC1, PAM, PCBP1, PDCD6IP, PDIA4, PDIA6, PDLIM1, PEBP1, PECAM1, PELI1, PEPD, PFKL, PFKM, PFN1, PGK1, PGLYRP2, PI4K2A, PIGR, PIK3IP1, PKM, PLA2G7, PLBD2, PLD3, PLEC, PLEK, PLG, PLPP3, PLXDC2, PLXNA1, PLXNC1, PLXND1, PMPCA, PON1, PON3, PPA1, PPIA, PPP1CA, PPP2R1A, PPP2R2A, PPP2R2D, PPT1, PRB1, PRB2, PRDX1, PRKAR1A, PRPF3, PSAP, PSMA5, PSMA7, PSMB1, PSMB8, PTER, PTGFRN, PTPN6, PTPRJ, PTPRO, PYCARD, PZP, QPCT, RAB11FIP1, RAB14, RAB5A, RAB5C, RAB7A, RAB9A, RAC2, RAN, RASSF3, RBM12, REEP5, RHOA, RHOG, RNASE3, RNH1, RP2, RPL10, RPL12, RPL13, RPL14, RPL21, RPL23A, RPL29, RPL31, RPL6, RPL9, RPLP0, RPS2, RPS25, RPS3A, RRAS, RTN4, RTN4R, RXFP4, S100A11, S100A8, S100A9, SBSN, SCARB2, SCFD1, SDCBP, SEC61B, SERPINA1, SERPINA3, SERPINB12, SERPINB2, SERPINB3, SERPIND1, SERPINE1, SERPINF2, SERPING1, SERPINI1, SFPQ, SH3BGRL3, SIGLEC1, SLC1A2, SLC1A5, SLC25A5, SLC26A11, SLC2A1, SLC2A3, SLC30A6, SLC37A2, SLC38A1, SLC38A2, SLC3A2, SLC43A3, SLC66A1, SLC9A1, SMPD1, SMPDL3A, SMS, SNRNP200, SNRPD2, SORT1, SPARC, SPP1, SQOR, SQSTM1, SSBP3, ST14, ST6GAL1, STATH, STIP1, STK4, STOM, STX7, SUCLG2, SULF2, SUMO2, TAGLN2, TCP1, TF, TFRC, TGFBI, TGM3, TGOLN2, THBS1, TIMP1, TIMP2, TLN1, TMBIM1, TMBIM6, TMCO2, TMEM127, TMEM14C, TMEM165, TMEM184C, TMEM87A, TMSB4X, TOMM40, TOP2B, TOR4A, TPD52L2, TPI1, TPM1, TPM2, TRAPPC11, TRDN, TRIM28, TTR, TTYH3, TUBA1C, TUBB, TUBB2B, TXLNG, TXNRD1, TYMP, TYROBP, UBA1, UBQLN1, UGDH, UGGT1, UXS1, VASP, VCL, VCP, VDAC2, VIM, VPS13C, VSIG4, VTI1B, VWA5A, WARS1, WDR1, XYLT1, YBX1, YWHAQ, YWHAZ, ZBBX, ZC3HAV1, ZIK1, ZMIZ1, ZMPSTE24, ZYX
Column: TAN-107-e70563-s005.xlsx-ST2A-Unnamed_3

Genes (415): A2M, ABCC1, ABCC3, ABCC5, ACO2, ACP5, ACTB, ACTN1, ADAM17, ADAM8, ADAM9, ADAMDEC1, AGRN, AHSG, AIMP2, ALAD, ALB, ALOX15, ANPEP, ANTXR2, ANXA1, ANXA2, ANXA4, ANXA6, APEH, APLP2, APOA1, APOA2, APOA4, APOB, APOC2, APOD, APOE, APOF, APOH, APOL1, APP, AREG, ARF5, ARG1, ARHGDIA, ARHGDIB, ARRDC1, ATOX1, ATP13A3, ATP1B3, ATP5F1C, ATP6AP2, ATP6V0C, ATP6V0D1, B2M, B4GALT1, B4GALT5, BLVRB, BPNT1, C1QB, C1R, C2, C3, C4A, C5, C6, C7, CA2, CALR, CAPG, CAPN1, CAPZB, CCT3, CD14, CD22, CD274, CD300LF, CD4, CD44, CD74, CD84, CDK9, CEACAM21, CES1, CFL1, CHST11, CLIC1, CLSTN1, CLTC, CLU, COG1, COMMD5, COPA, CP, CPD, CPM, CREG1, CRTAC1, CSF1R, CTDSP1, CTPS1, CTSA, CTSB, CTSD, CTSL, CTSS, CTSZ, CYFIP1, DDB1, DECR1, DERL1, DHCR24, DHX9, DNAJC5, DPP3, DPYSL2, DPYSL3, EEF1A1, EEF1A2, EEF2, EIF3B, EMILIN1, EMILIN2, ENDOD1, ENG, ENO1, EPRS1, ERAP1, ERP44, F13A1, F2, FASN, FBP1, FCGR2A, FCGRT, FETUB, FGL2, FLG2, FLNA, FLNC, FLOT1, FN1, FUCA2, FURIN, GAA, GABARAPL2, GALNT7, GANAB, GAPDH, GDF15, GDPD5, GINM1, GLA, GNAI2, GNS, GOLIM4, GPC4, GPI, GPNMB, GSN, GSTP1, H1-2, H2AC12, H2AC14, H2AX, H2BC4, H4C1, HACL2, HDLBP, HLA-B, HLA-DMB, HLA-DPA1, HLA-DQA1, HLA-DRA, HLA-DRB1, HLA-E, HLA-G, HLX, HNRNPK, HPR, HPX, HRG, HSD17B10, HSPA13, HSPA1B, HSPA1L, HSPA5, HSPA8, HSPD1, HYOU1, IFNGR1, IFNGR2, IGF2R, IGFALS, IL10RA, IL1RAP, ILK, IQGAP1, ITGA4, ITGAD, ITGAM, ITGAX, ITGB2, ITGB5, ITIH1, ITIH2, ITIH3, ITIH4, ITM2B, KARS1, KCNAB2, KDELR1, KDELR2, KIAA0586, KLKB1, KPNB1, KYNU, LAMP1, LAPTM4A, LAPTM5, LBP, LDLR, LEPROT, LEPROTL1, LGALS1, LGALS9, LGMN, LILRA6, LILRB2, LILRB3, LILRB4, LIPA, LMAN1, LPL, LRP1, LRP10, LRRC25, LSR, LTBP1, LUM, LY75, MAGEB3, MAN1A1, MAN2B1, MANBA, MAP1LC3B2, MAP2K1, MBL2, MCOLN1, MGAT1, MIDEAS, MMP12, MMP14, MMP19, MMP7, MMP9, MMRN1, MNDA, MPO, MRC1, MSN, MTHFD1, MTPN, MVP, MYH9, MYOF, NAPA, NCF4, NCSTN, NECTIN2, NFASC, NOMO3, NOTCH2, NPLOC4, NRP1, NRP2, NUTF2, P4HB, PAM, PCBP1, PDCD6IP, PDIA4, PDIA6, PDLIM1, PECAM1, PEPD, PFKL, PFKM, PFN1, PGK1, PGLYRP2, PI4K2A, PIK3IP1, PKM, PLA2G7, PLBD2, PLD3, PLEC, PLEK, PLG, PLPP3, PLXDC2, PLXNA1, PLXND1, PON1, PON3, PPA1, PPIA, PPP2R1A, PRKAR1A, PRPF3, PSAP, PSMA5, PSMA7, PTER, PTPN6, PTPRJ, PYCARD, QPCT, RAB14, RAB5A, RAB5C, RAB7A, RAB9A, REEP5, RHOA, RHOG, RNASE3, RP2, RPL12, RPL6, RPL9, RRAS, RTN4R, RXFP4, S100A11, SCARB2, SCFD1, SDCBP, SERPINA1, SERPINA3, SERPINB2, SERPIND1, SERPINE1, SERPINF2, SERPING1, SH3BGRL3, SIGLEC1, SLC1A2, SLC25A5, SLC26A11, SLC2A1, SLC2A3, SLC37A2, SLC38A1, SLC38A2, SLC3A2, SLC43A3, SLC66A1, SLC9A1, SMPDL3A, SMS, SNRNP200, SNRPD2, SORT1, SPARC, SPP1, SQOR, SQSTM1, SSBP3, ST14, STATH, STIP1, STK4, STOM, STX7, SUCLG2, SULF2, TCP1, TF, TFRC, TGFBI, TGOLN2, THBS1, TIMP1, TIMP2, TLN1, TMBIM1, TMEM127, TMEM14C, TOMM40, TOP2B, TOR4A, TPI1, TRAPPC11, TRIM28, TTR, TTYH3, TUBA1C, TUBB, TUBB2B, TXLNG, TXNRD1, TYMP, TYROBP, UBA1, UBQLN1, UGDH, UGGT1, UXS1, VCL, VCP, VDAC2, VIM, VSIG4, VWA5A, WDR1, XYLT1, ZMPSTE24
Column: TAN-107-e70563-s005.xlsx-ST2B-Unnamed_3

Genes (607): A1BG, A2M, ABCC1, ABCC3, ABCC5, ACO2, ACP5, ACTB, ACTN1, ADAM17, ADAM8, ADAM9, ADAMDEC1, ADH5, AGRN, AGT, AHNAK, AHSG, AIMP2, AKAP9, ALAD, ALB, ALDOA, ALG13, ALOX15, ALYREF, ANKAR, ANO1, ANPEP, ANTXR2, ANXA1, ANXA2, ANXA4, ANXA6, APCS, APEH, APEX1, APLP2, APOA1, APOA2, APOA4, APOB, APOBR, APOC2, APOD, APOE, APOF, APOH, APOL1, APOM, APP, AREG, ARF5, ARG1, ARHGAP17, ARHGDIA, ARHGDIB, ARRDC1, ASPRV1, ATOX1, ATP13A3, ATP1B3, ATP5F1C, ATP5MC1, ATP6AP1, ATP6AP2, ATP6V0C, ATP6V0D1, B2M, B4GALT1, B4GALT5, BASP1, BIRC6, BLMH, BLVRB, BPNT1, C1QB, C1R, C1S, C2, C3, C4A, C5, C6, C7, CA2, CALR, CANX, CAPG, CAPN1, CAPZB, CASP14, CAT, CBY3, CCDC192, CCT3, CCT4, CD14, CD22, CD274, CD300LF, CD4, CD44, CD74, CD79A, CD84, CDH23, CDK9, CDSN, CEACAM21, CES1, CFAP45, CFL1, CHST11, CLIC1, CLSTN1, CLTC, CLU, CNDP2, COG1, COMMD5, COPA, CP, CPB2, CPD, CPM, CPNE1, CPNE2, CREG1, CRTAC1, CSF1, CSF1R, CST6, CSTA, CTDSP1, CTPS1, CTPS2, CTSA, CTSB, CTSC, CTSD, CTSL, CTSS, CTSZ, CYFIP1, DAB2, DCD, DDB1, DECR1, DERL1, DHCR24, DHX9, DNAJC5, DPP3, DPP7, DPYSL2, DPYSL3, DSC1, DSG1, DSP, ECM1, ECT2, EEF1A1, EEF1A2, EEF2, EIF3B, EIF3J, EIF4A3, ELOVL1, EMILIN1, EMILIN2, ENDOD1, ENG, ENO1, ENPP4, EPRS1, ERAP1, ERGIC1, ERP44, EXOC1, F13A1, F2, FASN, FBP1, FCGR2A, FCGRT, FERMT3, FETUB, FGA, FGL2, FKBP15, FLG, FLG2, FLNA, FLNC, FLOT1, FN1, FOXR1, FUCA2, FURIN, GAA, GABARAPL2, GALNT11, GALNT7, GANAB, GAPDH, GBA1, GBP1, GCC1, GDF15, GDPD5, GINM1, GLA, GNAI2, GNS, GOLIM4, GP5, GPC4, GPI, GPNMB, GPR152, GSN, GSTP1, H1-2, H1-4, H1-5, H2AC12, H2AC14, H2AX, H2BC12, H2BC4, H4C1, HACL2, HCLS1, HDAC3, HDLBP, HEXA, HIVEP1, HLA-A, HLA-B, HLA-DMB, HLA-DPA1, HLA-DQA1, HLA-DRA, HLA-DRB1, HLA-E, HLA-G, HLX, HMGA1, HMGN4, HNRNPA0, HNRNPA2B1, HNRNPK, HNRNPM, HOXD9, HPR, HPX, HRG, HRNR, HSD17B10, HSD17B3, HSP90AB1, HSPA13, HSPA1B, HSPA1L, HSPA2, HSPA5, HSPA8, HSPB1, HSPD1, HSPE1, HYOU1, IFI30, IFNGR1, IFNGR2, IGF2R, IGFALS, IL10RA, IL1RAP, ILK, IPO5, IQGAP1, ITGA4, ITGAD, ITGAM, ITGAX, ITGB1, ITGB2, ITGB5, ITIH1, ITIH2, ITIH3, ITIH4, ITM2B, KARS1, KCNAB2, KDELR1, KDELR2, KIAA0586, KIF5B, KLKB1, KNG1, KPNA4, KPNB1, KRT1, KRT10, KRT2, KRT9, KYNU, LAMP1, LAPTM4A, LAPTM5, LASP1, LBP, LDHA, LDLR, LEPROT, LEPROTL1, LGALS1, LGALS3, LGALS9, LGMN, LILRA6, LILRB1, LILRB2, LILRB3, LILRB4, LIPA, LMAN1, LPL, LRP1, LRP10, LRRC25, LRRK1, LSP1, LSR, LTBP1, LUM, LY75, LY9, LYL1, MAGEB3, MAN1A1, MAN2B1, MANBA, MAP1LC3B2, MAP2K1, MAP4, MBL2, MBNL1, MBTPS2, MCOLN1, MGAT1, MIDEAS, MIF, MMP12, MMP14, MMP15, MMP19, MMP7, MMP9, MMRN1, MNDA, MPO, MPZL1, MRC1, MSN, MTHFD1, MTPN, MVP, MX1, MYADM, MYDGF, MYH9, MYL6, MYOF, NAPA, NCF4, NCSTN, NDUFS7, NECTIN2, NFASC, NOMO3, NOTCH2, NPC1, NPLOC4, NPM1, NRP1, NRP2, NUP188, NUTF2, ORM2, P4HB, PABPC1, PAM, PCBP1, PDCD6IP, PDIA4, PDIA6, PDLIM1, PEBP1, PECAM1, PELI1, PEPD, PFKL, PFKM, PFN1, PGK1, PGLYRP2, PI4K2A, PIGR, PIK3IP1, PKM, PLA2G7, PLBD2, PLD3, PLEC, PLEK, PLG, PLPP3, PLXDC2, PLXNA1, PLXNC1, PLXND1, PMPCA, PON1, PON3, PPA1, PPIA, PPP1CA, PPP2R1A, PPP2R2A, PPP2R2D, PPT1, PRB1, PRB2, PRDX1, PRKAR1A, PRPF3, PSAP, PSMA5, PSMA7, PSMB1, PSMB8, PTER, PTGFRN, PTPN6, PTPRJ, PTPRO, PYCARD, PZP, QPCT, RAB11FIP1, RAB14, RAB5A, RAB5C, RAB7A, RAB9A, RAC2, RAN, RASSF3, RBM12, REEP5, RHOA, RHOG, RNASE3, RNH1, RP2, RPL10, RPL12, RPL13, RPL14, RPL21, RPL23A, RPL29, RPL31, RPL6, RPL9, RPLP0, RPS2, RPS25, RPS3A, RRAS, RTN4, RTN4R, RXFP4, S100A11, S100A8, S100A9, SBSN, SCARB2, SCFD1, SDCBP, SEC61B, SERPINA1, SERPINA3, SERPINB12, SERPINB2, SERPINB3, SERPIND1, SERPINE1, SERPINF2, SERPING1, SERPINI1, SFPQ, SH3BGRL3, SIGLEC1, SLC1A2, SLC1A5, SLC25A5, SLC26A11, SLC2A1, SLC2A3, SLC30A6, SLC37A2, SLC38A1, SLC38A2, SLC3A2, SLC43A3, SLC66A1, SLC9A1, SMPD1, SMPDL3A, SMS, SNRNP200, SNRPD2, SORT1, SPARC, SPP1, SQOR, SQSTM1, SSBP3, ST14, ST6GAL1, STATH, STIP1, STK4, STOM, STX7, SUCLG2, SULF2, SUMO2, TAGLN2, TCP1, TF, TFRC, TGFBI, TGM3, TGOLN2, THBS1, TIMP1, TIMP2, TLN1, TMBIM1, TMBIM6, TMCO2, TMEM127, TMEM14C, TMEM165, TMEM184C, TMEM87A, TMSB4X, TOMM40, TOP2B, TOR4A, TPD52L2, TPI1, TPM1, TPM2, TRAPPC11, TRDN, TRIM28, TTR, TTYH3, TUBA1C, TUBB, TUBB2B, TXLNG, TXNRD1, TYMP, TYROBP, UBA1, UBQLN1, UGDH, UGGT1, UXS1, VASP, VCL, VCP, VDAC2, VIM, VPS13C, VSIG4, VTI1B, VWA5A, WARS1, WDR1, XYLT1, YBX1, YWHAQ, YWHAZ, ZBBX, ZC3HAV1, ZIK1, ZMIZ1, ZMPSTE24, ZYX
Column: TAN-107-e70563-s005.xlsx-ST2C-Unnamed_1

Genes (413): A2M, ABCC1, ABCC3, ABCC5, ACO2, ACP5, ACTB, ACTN1, ADAM17, ADAM8, ADAM9, ADAMDEC1, AGRN, AHSG, AIMP2, ALAD, ALB, ALOX15, ANPEP, ANTXR2, ANXA1, ANXA2, ANXA4, ANXA6, APEH, APLP2, APOA1, APOA2, APOA4, APOB, APOC2, APOD, APOE, APOF, APOH, APOL1, APP, AREG, ARF5, ARG1, ARHGDIA, ARHGDIB, ARRDC1, ATOX1, ATP13A3, ATP1B3, ATP5F1C, ATP6AP2, ATP6V0C, ATP6V0D1, B2M, B4GALT1, B4GALT5, BLVRB, BPNT1, C1QB, C1R, C2, C3, C4A, C5, C6, C7, CA2, CALR, CAPG, CAPN1, CAPZB, CCT3, CD14, CD22, CD274, CD300LF, CD4, CD44, CD74, CD84, CDK9, CEACAM21, CES1, CFL1, CHST11, CLIC1, CLSTN1, CLTC, CLU, COG1, COMMD5, COPA, CP, CPD, CPM, CREG1, CRTAC1, CSF1R, CTDSP1, CTPS1, CTSA, CTSB, CTSD, CTSL, CTSS, CTSZ, CYFIP1, DDB1, DECR1, DERL1, DHCR24, DHX9, DNAJC5, DPP3, DPYSL2, DPYSL3, DSC1, DSG1, EEF1A1, EEF1A2, EEF2, EIF3B, EMILIN1, EMILIN2, ENDOD1, ENG, ENO1, EPRS1, ERAP1, ERP44, F13A1, F2, FASN, FBP1, FCGR2A, FCGRT, FETUB, FGL2, FLG2, FLNA, FLNC, FLOT1, FN1, FUCA2, GAA, GABARAPL2, GALNT7, GANAB, GAPDH, GDF15, GDPD5, GINM1, GLA, GNAI2, GNS, GOLIM4, GPC4, GPI, GPNMB, GSN, GSTP1, H1-2, H2AC12, H2AC14, H2AX, H2BC4, H4C1, HACL2, HDLBP, HLA-A, HLA-B, HLA-DMB, HLA-DPA1, HLA-DQA1, HLA-DRA, HLA-DRB1, HLA-E, HLA-G, HLX, HNRNPK, HPR, HPX, HRG, HSD17B10, HSPA13, HSPA1L, HSPA5, HSPA8, HSPD1, HYOU1, IFNGR1, IFNGR2, IGF2R, IGFALS, IL10RA, IL1RAP, ILK, IQGAP1, ITGA4, ITGAD, ITGAM, ITGAX, ITGB2, ITGB5, ITIH1, ITIH2, ITIH3, ITIH4, ITM2B, KARS1, KCNAB2, KDELR1, KDELR2, KIAA0586, KLKB1, KPNB1, KYNU, LAMP1, LAPTM4A, LAPTM5, LBP, LDLR, LEPROT, LEPROTL1, LGALS1, LGALS9, LGMN, LILRA6, LILRB2, LILRB3, LILRB4, LIPA, LMAN1, LPL, LRP1, LRP10, LRRC25, LSR, LTBP1, LUM, LY75, MAGEB3, MAN1A1, MAN2B1, MANBA, MAP1LC3B2, MAP2K1, MBL2, MCOLN1, MGAT1, MIDEAS, MMP12, MMP14, MMP19, MMP7, MMP9, MMRN1, MNDA, MPO, MRC1, MSN, MTHFD1, MTPN, MVP, MYH9, MYOF, NAPA, NCF4, NCSTN, NECTIN2, NOMO3, NOTCH2, NPLOC4, NRP1, NRP2, NUTF2, P4HB, PAM, PCBP1, PDCD6IP, PDIA4, PDIA6, PDLIM1, PECAM1, PEPD, PFKL, PFKM, PFN1, PGK1, PGLYRP2, PI4K2A, PIK3IP1, PKM, PLA2G7, PLBD2, PLD3, PLEC, PLEK, PLG, PLPP3, PLXDC2, PLXNA1, PLXND1, PON1, PON3, PPA1, PPIA, PPP2R1A, PRKAR1A, PRPF3, PSAP, PSMA5, PSMA7, PTER, PTPN6, PTPRJ, PYCARD, QPCT, RAB14, RAB5A, RAB5C, RAB7A, RAB9A, REEP5, RHOA, RHOG, RNASE3, RP2, RPL12, RPL9, RRAS, RTN4R, RXFP4, S100A11, SCARB2, SCFD1, SDCBP, SERPINA1, SERPINA3, SERPINB2, SERPINE1, SERPINF2, SERPING1, SH3BGRL3, SIGLEC1, SLC1A2, SLC25A5, SLC26A11, SLC2A1, SLC2A3, SLC37A2, SLC38A1, SLC38A2, SLC3A2, SLC43A3, SLC66A1, SLC9A1, SMPDL3A, SMS, SNRNP200, SNRPD2, SORT1, SPARC, SPP1, SQOR, SQSTM1, SSBP3, ST14, STATH, STIP1, STK4, STOM, STX7, SUCLG2, SULF2, TCP1, TF, TFRC, TGFBI, TGOLN2, THBS1, TIMP1, TIMP2, TLN1, TMBIM1, TMEM127, TMEM14C, TOMM40, TOP2B, TOR4A, TPI1, TRAPPC11, TRIM28, TTR, TTYH3, TUBA1C, TUBB, TUBB2B, TXLNG, TXNRD1, TYMP, TYROBP, UBA1, UBQLN1, UGDH, UGGT1, UXS1, VCL, VCP, VDAC2, VIM, VSIG4, VWA5A, WDR1, XYLT1, ZMPSTE24
Column: TAN-107-e70563-s005.xlsx-ST2D-Unnamed_1

Genes (1264): AAMP, AARS1, ABCB6, ABCF1, ABHD11, ACAP2, ACAT2, ACBD3, ACIN1, ACLY, ACO2, ACP1, ACTB, ACTBL2, ACTG2, ACTN1, ACTN4, ACTR1A, ACTR2, ACTR3, ACYP2, ADH5, ADIRF, ADK, ADRM1, AGFG1, AGR2, AGR3, AHCY, AHCYL1, AHNAK, AHSA1, AIF1L, AIMP1, AK1, AK2, AKR1A1, AKR7A2, ALB, ALDH18A1, ALDOA, ALDOC, ANK3, ANKFY1, ANKHD1, ANP32A, ANP32B, ANXA1, ANXA11, ANXA2, ANXA3, ANXA4, ANXA5, ANXA6, ANXA7, AP1B1, AP1G1, AP2M1, AP3M1, APEH, APEX1, APLP2, APOD, APP, APRT, ARCN1, ARF3, ARF4, ARF5, ARFGAP1, ARHGDIA, ARID5B, ARL8A, ARPC1B, ARPC2, ARPC4, ARPC5L, ASL, ASMTL, ASNS, ASPSCR1, ASS1, ATG3, ATIC, ATP1A3, ATP5F1A, ATP5F1B, ATP6V1A, ATP6V1C1, ATP6V1H, ATP7A, ATXN2L, ATXN3, BABAM2, BAG3, BAG6, BASP1, BAX, BCAP31, BCAS1, BID, BIRC6, BLVRA, BLVRB, BOLA2, BRIP1, BRK1, BSDC1, BTF3, BUB3, BZW1, C1QBP, CA2, CACYBP, CAD, CALM3, CALML5, CALR, CAND1, CANX, CAP1, CAPG, CAPN1, CAPNS1, CAPRIN1, CAPZA1, CAPZA2, CAPZB, CASP8, CAST, CASZ1, CAT, CBR1, CBX1, CBX3, CBX5, CC2D1A, CCAR2, CCT2, CCT3, CCT4, CCT5, CCT6A, CCT7, CCT8, CD63, CDC37, CDC42, CDK9, CERT1, CETN2, CFL1, CGN, CHMP1A, CHMP2A, CHMP2B, CHMP4A, CHMP4B, CHMP5, CHRNA9, CIRBP, CKAP5, CLCC1, CLDN3, CLIC1, CLIC3, CLIC4, CLIP1, CLTA, CLTB, CLTC, CLU, CMBL, CMPK1, CMTR1, CNBP, CNDP2, CNOT12, CNOT3, CNPY2, COA4, COG1, COL4A2, COPA, COPB1, COPB2, COPE, COPG1, COPS2, COPS3, COPS4, COPS5, COPS6, COPS7A, CORO1A, CORO1B, CORO1C, CORO7, COTL1, CPNE3, CRABP2, CRIP2, CRYZ, CS, CSDE1, CSE1L, CSK, CSNK1A1, CSRP1, CSTB, CSTF2, CSTF3, CTH, CTNNA1, CTPS1, CTSA, CTSD, CTTN, CUL2, CUL4B, CUTA, CYFIP1, CZIB, DARS1, DAZAP1, DBI, DBNL, DCAF7, DCAF8, DCD, DCPH1, DCTN1, DCTN2, DCTPP1, DCUN1D1, DCXR, DDAH2, DDB1, DDI2, DDT, DDX1, DDX17, DDX19A, DDX21, DDX39A, DDX3X, DDX5, DDX6, DECR1, DENR, DHCR7, DHFR, DHX36, DHX9, DIABLO, DIAPH1, DLD, DLST, DNAH11, DNAJA1, DNAJB1, DNAJC11, DNAJC2, DNAJC8, DNLZ, DNM2, DNPEP, DNPH1, DPP3, DPYSL2, DSP, DSTN, DTD1, DTYMK, DVL3, DYNC1H1, DYNC1I2, DYNC1LI1, DYNC1LI2, DYNLL1, DYNLL2, DYNLRB2, EARS2, ECH1, ECHS1, ECI1, ECPAS, EDC4, EEA1, EEF1A1, EEF1A2, EEF1B2, EEF1D, EEF1G, EEF2, EFHD2, EIF1AY, EIF2B1, EIF2D, EIF2S1, EIF2S3, EIF3A, EIF3B, EIF3C, EIF3D, EIF3E, EIF3F, EIF3G, EIF3H, EIF3I, EIF3J, EIF3K, EIF3L, EIF4A1, EIF4A3, EIF4B, EIF4EBP1, EIF4G1, EIF4G2, EIF4H, EIF5A2, EIF6, ELAC2, ELAVL1, ELOC, ENAH, ENO1, ENO2, ENOPH1, ENSA, EPB41L1, EPCAM, EPCIP, EPPK1, EPRS1, EPS15L1, ERH, ERP29, ERP44, ESRP2, ETF1, ETFA, ETFB, EVL, EVPL, EWSR1, EXOC4, EZR, FABP5, FAHD1, FAM120A, FAM91A1, FANCD2, FARSA, FARSB, FASN, FBP1, FBP2, FDPS, FEN1, FERMT2, FH, FIS1, FKBP15, FKBP3, FKBP4, FLII, FLNA, FLNB, FLYWCH2, FNTA, FTH1, FTL, FUBP1, FUCA2, G6PD, GAA, GALK1, GANAB, GAPDH, GARS1, GART, GCN1, GDI1, GDI2, GET4, GFPT1, GFRA1, GFUS, GGCT, GIGYF2, GIPC1, GJC1, GLA, GLB1, GLG1, GLO1, GLOD4, GLRX3, GLTP, GLUD1, GMFB, GMPPA, GMPPB, GMPR2, GMPS, GNAS, GNPNAT1, GNS, GON4L, GON7, GORASP2, GOT1, GOT2, GPD1L, GPHN, GPI, GPKOW, GPR107, GPS1, GRB2, GRN, GSK3A, GSK3B, GSN, GSPT1, GSR, GSS, GSTM3, GSTO1, GTF2F1, H1-0, H1-6, H2AZ1, H2BC12, H3C1, H4C1, HACE1, HADHB, HAGH, HARS1, HAT1, HBB, HDAC1, HDDC2, HDGF, HDGFL2, HDLBP, HEATR6, HEBP1, HEBP2, HEXB, HIBADH, HID1, HIKESHI, HINT1, HK1, HMGB1, HMGB2, HMGB3, HMGCS1, HMGN1, HMGN2, HNRNPA0, HNRNPA1L2, HNRNPA2B1, HNRNPA3, HNRNPAB, HNRNPC, HNRNPD, HNRNPF, HNRNPH1, HNRNPK, HNRNPL, HNRNPM, HNRNPR, HNRNPU, HNRNPUL1, HNRNPUL2, HP1BP3, HPRT1, HSBP1, HSD17B10, HSP90AA1, HSP90AB1, HSP90B1, HSPA14, HSPA1A, HSPA4, HSPA4L, HSPA5, HSPA8, HSPA9, HSPB1, HSPBP1, HSPD1, HSPE1, HSPH1, HTATSF1, HTT, HUWE1, HYOU1, IARS1, IARS2, IDH1, IDH2, IDH3A, IDI1, IGBP1, IGF2R, ILF2, ILF3, IMPDH2, INF2, INPP4B, INTS12, IPO4, IPO5, IPO7, IPO9, IQGAP1, IRF2BP1, IST1, ITGB1, IVD, IWS1, JMJD6, JPT1, JPT2, JUP, KARS1, KDM1A, KHDRBS1, KHSRP, KIF2C, KIF4A, KIF5B, KLC2, KLK6, KPNA1, KPNA2, KPNB1, KRT1, KRT10, KRT18, KRT19, KRT2, KRT37, KRT38, KRT5, KRT73, KRT8, KRT84, KRT9, KTN1, KYNU, LACTB2, LAD1, LAGE3, LAMP1, LAMP2, LAMTOR1, LAMTOR5, LANCL2, LAP3, LARP7, LARS1, LASP1, LDHA, LGALS1, LGALS3, LGALS3BP, LIMA1, LLGL2, LMAN2, LMNA, LMNB1, LONP1, LPCAT1, LRPAP1, LRPPRC, LRRC47, LRRFIP1, LRRFIP2, LSM2, LSM6, LSM8, LSR, LTA4H, LXN, M6PR, MAD1L1, MAGED2, MAGOH, MANF, MAP4, MAPK1, MAPRE1, MAPT, MARCKS, MARCKSL1, MARS1, MAT2A, MATR3, MCM2, MCM3, MCM5, MCM6, MCM7, MCMBP, MDH1, MDH2, ME1, MESD, METAP1, METTL1, MGMT, MIF, MLPH, MOB1B, MRGBP, MRPL12, MT2A, MTA2, MTHFD1, MTPN, MUC19, MVD, MVP, MYCBP, MYH13, MYH14, MYH9, MYL12A, MYL6, MYO6, MYOF, NAA10, NAA50, NACA, NAGK, NAMPT, NANS, NAP1L1, NAP1L4, NAPA, NARS1, NASP, NAT10, NCBP1, NCKAP1, NF2, NHERF1, NMD3, NME1, NME2, NMT1, NPC2, NPEPL1, NPEPPS, NPLOC4, NPM1, NQO1, NRAS, NRBP1, NRCAM, NSF, NSFL1C, NSUN2, NT5DC1, NTMT1, NUBP1, NUCB1, NUCKS1, NUCLEOLIN, NUDC, NUDCD1, NUDCD2, NUDT3, NUDT5, NUMA1, NUP214, NUP88, NUTF2, OLA1, OSBPL10, OSBPL11, OTUB1, OXR1, OXSR1, P4HB, PA2G4, PABPC1, PABPN1, PACS1, PACSIN2, PAFAH1B3, PAICS, PAIP1, PAK2, PANK4, PAPSS2, PARK7, PAWR, PCBP1, PCBP2, PCK2, PCMT1, PCNA, PCNP, PCYT2, PDAP1, PDCD10, PDCD5, PDCD6IP, PDIA3, PDIA4, PDIA6, PDLIM1, PDPK1, PDS5A, PDXK, PEA15, PEBP1, PELO, PEPD, PFDN4, PFDN6, PFKL, PFKP, PFN1, PFN2, PGAM1, PGD, PGK1, PGLS, PGM2, PGM2L1, PGM3, PGP, PHF20L1, PHF5A, PHGDH, PHPT1, PIP4K2C, PITPNB, PKIB, PKM, PKN1, PLAA, PLEC, PLEKHA1, PLEKHF2, PLIN3, PLP2, PMM2, PNP, PODXL, POF1B, POLE4, POLR2H, POP1, POTEE, PPA1, PPA2, PPAN, PPIA, PPIB, PPIC, PPIH, PPL, PPM1A, PPM1G, PPME1, PPP1CA, PPP1CB, PPP1R12A, PPP1R2, PPP1R7, PPP2CA, PPP2R1A, PPP2R2A, PPP2R5D, PPP3CA, PPP4R2, PPP4R3A, PPP5C, PPP6C, PPP6R3, PPT1, PPT2, PRDX1, PRDX2, PRDX3, PRDX5, PRDX6, PREP, PREX1, PRKAR1A, PRKAR2A, PRKCD, PRKCSH, PRKDC, PRKRIP1, PRMT1, PRMT5, PRPF19, PRPF4, PRPF6, PRPF8, PRPS2, PRPSAP2, PRRC1, PRRC2C, PRSS1, PSAP, PSMA1, PSMA2, PSMA3, PSMA4, PSMA5, PSMA6, PSMA7, PSMB1, PSMB2, PSMB3, PSMB4, PSMB5, PSMB6, PSMB7, PSMC1, PSMC2, PSMC3, PSMC4, PSMC5, PSMC6, PSMD1, PSMD11, PSMD12, PSMD13, PSMD2, PSMD3, PSMD4, PSMD6, PSMD7, PSMD9, PSME1, PSME2, PSME3, PSMG2, PTBP1, PTBP3, PTEN, PTGES3, PTGR1, PTMA, PTMS, PTPA, PTPN11, PTPRF, PURA, PURB, PXN, PYCARD, PYGB, PYM1, QNG1, RAB11A, RAB14, RAB1A, RAB1B, RAB21, RAB5A, RAB5C, RAB7A, RAB8A, RABGAP1, RABIF, RACK1, RAD23A, RAD23B, RAN, RANBP2, RANBP3, RANGAP1, RAP1GDS1, RARS1, RB1, RBBP7, RBM15, RBM20, RBM25, RBM8A, RCC1, RCC2, RDX, REEP4, REEP5, REV3L, RFC3, RHOA, RIDA, RMDN1, RNF113A, RNH1, RNPEP, RO60, ROCK1, RPA1, RPE, RPL10, RPL10A, RPL11, RPL12, RPL13, RPL14, RPL15, RPL17, RPL18, RPL18A, RPL19, RPL22, RPL23A, RPL27, RPL27A, RPL28, RPL29, RPL3, RPL30, RPL34, RPL35, RPL35A, RPL36A, RPL4, RPL5, RPL7A, RPLP0, RPLP2, RPP25, RPS12, RPS13, RPS14, RPS15A, RPS16, RPS17, RPS18, RPS19, RPS2, RPS20, RPS21, RPS24, RPS25, RPS26, RPS27, RPS28, RPS3, RPS3A, RPS4X, RPS5, RPS6, RPS6KB1, RPS7, RPS8, RPS9, RPSA, RRAS2, RRM1, RRM2, RRM2B, RRP15, RSL1D1, RTCB, RTF2, RTRAF, RUFY1, RUVBL1, RUVBL2, S100A10, S100A11, S100A13, S100A14, S100A16, S100A6, S100P, SAE1, SAFB, SARS1, SART3, SBDS, SCAMP2, SCARB2, SCPEP1, SCRN1, SDC4, SDSL, SEC13, SEC16A, SEC22B, SEC23A, SEC24C, SEC31A, SELENBP1, SEPHS1, SEPTIN2, SEPTIN7, SEPTIN8, SEPTIN9, SERBP1, SERF2, SERPINB1, SERPINB6, SERPINH1, SET, SETD3, SF1, SF3A1, SF3A2, SF3A3, SF3B1, SF3B2, SF3B3, SF3B4, SF3B5, SF3B6, SFN, SFPQ, SGTA, SH3BGRL, SH3BGRL3, SH3GLB2, SHMT2, SHTN1, SKP1, SLC1A5, SLC25A27, SLC30A5, SLC3A2, SLC4A1AP, SLC7A1, SMARCA4, SMARCC2, SMARCD2, SMARCE1, SMG7, SMS, SND1, SNRNP200, SNRNP70, SNRPA, SNRPA1, SNRPB, SNRPB2, SNRPC, SNRPD2, SNRPD3, SNRPE, SNRPF, SNX1, SNX2, SNX6, SOD1, SORD, SORT1, SPAG9, SPATA20, SPATS2L, SPINT1, SPINT2, SPTAN1, SPTBN1, SQSTM1, SRA1, SRCAP, SRI, SRP19, SRP54, SRP68, SRP72, SRP9, SRRM2, SRRT, SRSF1, SRSF2, SRSF3, SRSF4, SRSF7, SSB, SSBP1, SSH3, SSU72, ST13, STARD10, STAT1, STC2, STIP1, STMN1, STUB1, SUB1, SUCLG2, SULT1A4, SUMO2, SYNCRIP, SYNGR2, SYTL2, TACSTD2, TAF15, TAGLN, TAGLN2, TALDO1, TARDBP, TARS1, TAX1BP3, TBC1D5, TBCA, TBCB, TBR1, TCEA1, TCEAL4, TCEAL6, TCERG1, TCF25, TCOF1, TCP1, TFF1, TFG, TFRC, TGFB2, TGM6, TGOLN2, THRAP3, THUMPD1, TIMCC, TIPRL, TJP1, TJP2, TK1, TKFC, TKT, TLN1, TMED10, TMED4, TMOD3, TMSB10, TMSB4X, TNPO1, TNPO2, TPD52, TPD52L2, TPI1, TPM1, TPM3, TPM4, TPP2, TPR, TPT1, TRAP1, TRIM25, TRIM28, TRIM33, TRIP11, TRIP6, TRIR, TRMT112, TRNT1, TSEN34, TSN, TSPAN13, TSPYL5, TSTD1, TTC1, TTN, TUBA1B, TUBA3E, TUBA4A, TUBB, TUBB4B, TUFM, TWF1, TXLNA, TXN, TXNDC17, TXNDC5, TXNL1, TXNRD1, UBA1, UBA2, UBA6, UBAP2L, UBC, UBE2K, UBE2L5, UBE2M, UBE2N, UBE2V1, UBE2V2, UBE2Z, UBE3A, UBE3D, UBE4A, UBL5, UBQLN1, UBR4, UBR7, UFD1, UGDH, UGGT1, UGP2, UQCRHL, USO1, USP10, USP14, USP35, USP44, USP5, USP7, USP8, USP9X, VAMP3, VARS1, VASP, VAT1, VAV2, VBP1, VCL, VCP, VPS18, VPS26A, VPS26B, VPS29, VPS35, WARS1, WASHC2C, WASHC4, WBP2, WDR1, WWP2, XPNPEP1, XPO1, XPO5, XPO7, XPOT, XRCC5, XRCC6, XRN2, YARS1, YBX1, YBX3, YLPM1, YTHDF1, YTHDF2, YWHAB, YWHAE, YWHAG, YWHAH, YWHAQ, YWHAZ, ZC3H11B, ZC3H4, ZC3HAV1, ZNF185, ZNF207, ZNF217, ZNF429, ZYX
Column: TAN-107-e70563-s001.xlsx-ST3-Unnamed_1

Genes (58): ACTN1, ANXA2, APEH, APOD, CCT3, CDK9, CFL1, CLTC, CLU, COG1, CTPS1, CYFIP1, DPYSL2, EEF1A2, EIF3B, EPRS1, ERP44, FASN, GANAB, HDLBP, HNRNPK, HSD17B10, HYOU1, IGF2R, IQGAP1, KYNU, LGALS1, NAPA, NPLOC4, PCBP1, PDCD6IP, PDLIM1, PFKL, PPA1, PPP2R1A, PRKAR1A, PYCARD, RAB14, RAB5A, RAB7A, RHOA, RPL12, S100A11, SLC3A2, SNRNP200, SORT1, SUCLG2, TCP1, TGOLN2, TLN1, TRIM28, TUBB, TXNRD1, UBA1, UBQLN1, UGDH, VCL, WDR1
Column: TAN-107-e70563-s002.xlsx-ST5A-Unnamed_3; TAN-107-e70563-s002.xlsx-ST5B-Unnamed_1

Paper: PMC12853012
